Gene lists read by software from the paper's tables and supplementary files (Rummagene). Names were converted to human gene symbols, whatever the organism studied; row order is not kept.

Genes (11): MGMT, MAGEC2, POU5F1, SOX2, CFC1, PRSS21, HOXA9, NANOG, SOX17, SALL4, RASSF1
Column: DM2020-8841880.nxml--Gene
Caption: Histopathological clinical diagnostic analysis (**Table 1**)  Diagnostic positivity for the selected genes. Depiction of percentage of samples declared diagnostically positive or negative for the investigated components (HT, TGCT, GCNIS, SE, NS, EC, TE, YST, and CH) per gene of interest. Samples with IRS 0-3 were considered diagnostically positiveOCT4PositiveHOXA9SOX2RASSF1C-KITMGMTSALL4CFC1SOX17PRSS21NANOGMAGEC2

Paper: PMC7666710
